Source: Rummagene, which extracts columns of genes from supplementary tables. Genes are given as human symbols even where the study used another organism, and not in the table's order.

Genes (163): KRT14, ANXA5, ABCG2, LRRC17, COL1A1, AMER2, CLCN7, APOB, HPGDS, MAN2B2, GNAQ, MGARP, PATL1, EVI5, NCAM1, COL4A1, DHODH, UBE2L6, IGHMBP2, CIBAR1, TTC38, TMEM184C, CPNE4, CD276, CYP2C18, VAV2, CLGN, PDCD2, FBN3, STBD1, POSTN, TDRD7, APIP, ANK1, SLC39A8, METTL16, NMRAL1, PYROXD1, SCUBE1, TFCP2L1, GSDME, EVA1A, DKK3, SLC4A1, LOX, DEF6, GNB1L, GNB2, PLCB1, MFAP5, SDC2, SLC6A6, SOSTDC1, CBX5, ABCC3, C1QTNF1, MT-CO1, SPATA2, COA5, PPIL4, PINLYP, ABHD11, TAGLN3, BET1, PRDX4, BPGM, MTMR12, PPA2, COMP, CD109, FBLN1, ACAD11, RARS1, DHX58, TMSB4X, STAT1, NT5DC3, BORCS6, NDUFA11, CDH4, NAA25, AADAT, NME1, SFT2D1, PYCR3, TP53I3, COQ10A, NHERF1, MGME1, NIFK, HTATIP2, ORAI1, CSTA, NUGGC, ARSB, SLC35A2, MUC13, MCFD2, NDUFA1, ZNFX1, TSPAN4, RRM2B, ANXA2, SYNGR3, SLC1A4, CBY1, GPRIN3, FMOD, KCNRG, VCAM1, MARCKS, FAS, EOGT, ADIPOQ, GGH, STARD5, PDLIM7, MORF4L1, CDH17, MAT1A, MAP2, VMA21, AK1, MT-ND2, RBBP7, KIF1C, SRD5A2, PSPH, PHACTR2, PIP5K1A, COL5A1, TPM1, P2RX7, HSD17B4, GLA, SOD2, MCAT, BPI, SCIN, SH3PXD2B, GSDMA, ZFYVE27, APBA3, GNPTG, GKN2, SGSH, BPHL, COMTD1, COL1A2, ATXN1L, ZMAT2, FBN2, ITIH5, GSTM2, VEZT, RTN4, SMAD2, VWA1, KDELR2, MAPT, MGAT4D, TFF2, HIGD2B
Column: Table4.XLSX-Thin_vs_Thick_diff_prot-Gene
Caption: Click here for additional data file

Genes (688): LRRC18, GPAT2, DOCK2, ATP6V0A4, CTSD, VAC14, LAMA3, OSTF1, PANK3, IGF2R, CRYAB, PPP1R9B, PDLIM7, FUT8, BTBD9, BRK1, AHNAK2, D2HGDH, DOK3, DMRT3, MAPK8IP1, CDK18, FBLN1, ITFG1, HSPB1, COL16A1, CHRDL1, EFCC1, ASB9, PRR15, TCEA3, HES1, SLCO1B1, TSHB, PHLDB2, ENTPD3, EIF6, CENPP, STK3, OLFML2B, DCDC2B, MSI1, PYGO1, KCTD18, LAMTOR2, HOXB3, FABP3, CFL2, JAZF1, PLA2G4F, LRRC71, FAM13B, RNF128, GORASP1, SOX17, UPK1B, COL24A1, TAC3, BAHD1, GXYLT2, CDC20B, GAB1, TRAPPC5, GPD1L, SSTR5, NME4, ABCG5, CR1L, TMC3, RNF207, PNKD, PPP1CB, ITGA7, ASAP2, GDAP1, HAPLN3, EMILIN1, GIMAP1, PID1, CDHR3, KCNF1, CRISPLD1, GMNN, IFT22, MTBP, NECAP2, TDRD1, CTSC, ITGA8, DPYSL3, MMP16, PIH1D2, BPGM, MAST4, GADL1, TTC29, QDPR, ABCG1, CA4, ZP1, LSMEM1, EHD4, SOX8, PCMTD2, MRAS, CCDC3, PARD6B, CYP2W1, KRT14, MCHR2, ADAMTSL1, SLC26A7, RGS2, TGFBR1, KCNQ2, TACSTD2, CERK, GABPB1, TMC7, NPR2, VEGFA, IL17RE, LAMB2, CYP26A1, TEKTIP1, TRA, EHBP1L1, EGR1, RERG, EYA2, CRTAC1, DACT2, CRYBG3, HAS2, DOK6, CTSH, IPMK, TMEM213, LYPD2, VWA3B, CD40LG, RASAL1, VAMP2, NPW, LRFN2, IKZF3, BNC2, CHST8, TSPAN14, WNT5B, PCMTD1, STX3, GREB1L, GPR82, HTR3A, KCNA4, YES1, GJB1, GBA2, SLC28A3, ROBO3, RILPL1, MLLT3, CFAP100, GLRX2, RP2, C8orf88, DKK3, LSP1, SULT1E1, MCIDAS, ARTN, CCDC166, RASGRF2, C1R, KCTD3, SH3RF1, NPNT, TRIM25, BMPR1B, LCA5L, ECE2, CDHR4, TMSB4Y, COMP, TSPAN7, AK5, MYB, CFAP65, PCSK4, ADD3, MLXIP, DHX58, GTF3C6, RSAD2, ADORA2B, SLC11A1, ASPG, COLEC12, OLFM1, KLHL36, UHRF2, ANK2, XKR6, ATP13A3, TOGARAM2, LRRIQ1, KRT222, GUCA2A, AKR1D1, CD83, MBP, HOXD11, JADE2, CCL5, IL34, CPN1, SPOCK1, CREM, TTPA, ITGAV, SPON1, RBPMS, RGS18, ANKRD33B, ERI2, RASL11B, CA7, TACC2, ACSM5, RASA4, THBS1, TMC1, ISM1, TINAG, SMYD1, GK, PTGER3, HELZ2, PRRT3, NUP210L, AKAP13, RGS4, DIS3L2, FHL1, RNF32, SLC22A13, GABRD, MGAT5, P3H3, GRB10, FAM171B, IL13RA2, IFT140, RIBC2, SPAG6, DNAJC1, APCDD1, GBP1, EIF2B2, PIN4, SMPX, KLHDC8B, CSRP1, SHMT1, SHANK2, TTYH3, KCNJ15, UGGT2, FREM2, DNAI3, RIMBP2, KIF15, SLC25A30, ACTG2, GLDC, PPP1R1A, RFLNA, RPS7, PTGFR, PRR16, DIPK1C, UHRF1, PTN, BDH1, BTBD1, ANXA2, RICTOR, PMP22, RBBP8, RAB27A, GCHFR, TBC1D9B, PHLDA3, STX2, LBH, EMILIN3, SCN4B, HTATIP2, PLP1, PCSK1, SLC5A6, MLXIPL, IL6R, CLYBL, ITPKA, LDHD, ATP2B2, TMCC3, FOLH1, ECI2, IGF1R, MAP2, SYT2, SUV39H1, TEF, NETO2, TAF6L, CCDC69, RNF150, PECAM1, SCNN1A, FLVCR2, UCP3, KDM4A, MAP3K5, CRBN, C14orf180, USP36, STAC, IGFBP5, VEGFC, TC2N, CNN1, SH3YL1, CRYZL1, WIF1, GAREM1, P2RX7, CDK2AP2, FGF12, WT1, MICA, TMPRSS11F, KCNJ2, PCDH8, ST3GAL3, DSE, CHADL, ATP6V1C2, TIGAR, SMPDL3B, DIRAS2, BCO1, TAGLN, SCARB2, KCNK5, VAT1, FERMT2, COCH, SPSB3, DLGAP2, EML6, SLC5A11, HEXD, ETS2, STRA6, DIO3, RRP9, KIF21B, SGCG, BCO2, CCNG1, B3GALT2, LRRTM4, EREG, SELENOO, SERPINE2, TMC5, SLC4A9, SCARA5, LOX, CFAP54, MLF1, RHBDL3, DYNLT2B, LINGO1, AGBL2, G6PC1, SYNPO2, PDE3B, ALKAL1, WDR31, FHL2, TMEM63C, GJB5, DNAI2, PRSS12, LFNG, BET1, ATP5F1E, HHIPL2, ORMDL3, MRPL20, DPYSL4, ASCL1, CFAP73, DRC9, TCF12, MMP1, IGFBP3, DDIAS, HTR1A, HECTD2, RPL22L1, GPR20, MMP24, ASRGL1, STAT1, OXSR1, TMT1A, TGM2, ANKRD29, ZDHHC23, KIF26B, EDEM1, RHOB, DONSON, HLCS, WDTC1, AGR3, PMS1, COL25A1, SCIN, FAM124A, TRHDE, EZR, PHGDH, TMEM132C, ABHD5, TRIM35, CBX6, CFAP251, ASAH1, ARMC2, GADD45G, TMEM222, C1QA, FAM78A, CFAP206, PODXL2, CCDC33, OSCP1, PRCP, CPZ, SYDE2, UBP1, GFRA3, P3H4, HOXD3, RAB7B, ENOX1, CCNO, CCDC27, CNP, DES, TNKS2, RIMBP3C, RAB2B, COL17A1, ALDH5A1, NCS1, TRANK1, MAFK, HOXD4, ITGB6, NSMAF, ANKEF1, TMPRSS7, GRIK4, KLHL17, DDIT4, SLC9A9, PPP1R36, BOC, ADAMTS20, ADCY8, SLC19A2, UBA7, TINAGL1, BBS7, LRP1B, EML4, SEMA5A, CHRDL2, POU2AF1, HDDC3, KCNMB1, AR, SLBP, SLC10A7, SLC25A24, REM1, HOXD10, SPOCK2, CCPG1, ENC1, TMIGD2, MAML2, PTCH2, ARL5B, ME3, RGS5, DAB1, DZANK1, PPARG, ACTB, GPR85, APCDD1L, ETV5, LIMS1, PARP16, DUS3L, IQCH, SFRP5, SIGLEC1, ARHGEF28, CLN5, ATRAID, CDR2, SEMA6A, MYO7B, MLEC, ACTA2, GASK1A, MYOCD, COL10A1, ARL4C, LYPD6B, TNFRSF10B, WBP2, ST8SIA1, EPAS1, LGR5, ACKR1, NCKAP5, KCNA10, SLC6A4, RIN3, MAN1A1, SYNDIG1, CCDC78, MTUS1, FGA, RRM2B, RHAG, GREM2, LRRC32, ADAMTS15, DPP10, SYNC, FXYD2, STK4, TLR4, LCK, LPAR3, CEP57L1, UMODL1, TLR7, POLD4, BPIFB3, SLC67A1, PWP1, CD164, PRICKLE1, NPPC, KCNIP4, HMOX1, CDH18, SAMD13, RHOV, PER2, USP54, RAP2C, WDR17, GPR176, BCL11B, ADIPOR2, PPP1R42, CCDC169, GREB1, PGAP1, POF1B, GRIA3, ARSI, RXRG, FAM20C, DAGLA, HOXB2, PRPS2, GNL3, PLAU, ACBD4, CSF1R, SOX9, VPS37B, STK32C, DDR2, ANLN, HEBP1, AP1S3, ITGAD, ATPSCKMT, KCNK3, TFF2, GLT8D2, FUNDC2, SPAG17, GEMIN2, STAM2, PCDH9, MMEL1, CPED1, ABCC3, NT5DC3, SLC51A, WDCP, CLSTN2, CDH17, TMEM108, ASB14, ATP8B3, CORO1C, AMER3, HEPHL1, HHATL, ACTA1, CCBE1, GRM1, NTM, FCER2, IRAK4, NXPH2, NR2F1, ITPRIP, MECOM, SMTN, SPI1, LRRC7, TOR4A, KCNH2, NR2C2AP, HLX, TPTE2, IL18, UNC93A, SAMD9L, FNDC1, ARMC3, MYL6, DENND2C, FKBP5, DUSP7, VWA5B1, ZMYND10, CD109, INKA2, TBXA2R, ZBBX, CLEC18B, ABCC8, CPT1A, TM7SF3, MYOM2, KIAA1210, YAP1, MACC1, KCNJ9, C1S, COMT, PIWIL1, MLPH, NANOS3, CNGB1, DSC1, THSD7B, GJA8, PKP1
Column: Table3.XLSX-ThinvsThick_deg_all-gene_name
Caption: Click here for additional data file

Genes (20): MAP2, ANXA2, CDH17, SCIN, HTATIP2, NT5DC3, DKK3, ABCC3, COMP, P2RX7, PDLIM7, TFF2, BPGM, RRM2B, KRT14, FBLN1, BET1, LOX, STAT1, CD109
Column: fgene-13-927670.nxml--Gene_id
Caption: and the column oven was set to 50°C. The elution gradient is listed in **Table 2**  Proteins/genes differentially expressed in both the proteome and transcriptomeCDH17KRT14ANXA2DKK3BET1HTATIP2LOXSTAT1PDLIM7BPGMTFF2CD109P2RX7RRM2BFBLN1ABCC3SCINCOMPNT5DC3MAP2

Paper: PMC9536113
